Paper: PMC4498931
Source: Rummagene, which extracts columns of genes from supplementary tables. Genes are given as human symbols even where the study used another organism, and not in the table's order.

Column: pcbi.1004224.s031.xlsx-2-Unnamed_1
Caption: analysis (Methods: 1D Gene enrichment at archetypes), and inspecting the enriched genes, shown in **S7 Table**  Enriched genes at archetypes were used to identify the splitting archetypes in S20 Fig.Leave-1-out enrichment results (Methods: 1D enrichment at archetypes, bin size = 0.1, demanding p-value lower than 0.001 using Rank-sum test) when looking for k = 2–6 archetypes for intestinal cells data. Archetypes titles in S20 Fig were given based on these results.(XLSX)  Click here for additional data file
Genes (40): CLDN7, OLFM4, UGT2B17, RGMB, AGR2, DPP4, EPCAM, ASCL2, STMN1, SLC12A2, CDH1, LEFTY1, FERMT1, HES1, AXIN2, CFTR, KIF12, AQP1, BMI1, CDCA7, PTPRO, HACD3, LRIG1, ECT2, FSCN1, UGT8, SEC62, NOTCH1, RNF43, DLL4, MYC, TSPAN6, DNMT3A, GAPDH, CDK6, METTL3, TERT, EGFR, VEGFA, NAMPT

Column: pcbi.1004224.s031.xlsx-3-3_archetypes
Genes (5): MS4A12, SLC26A3, CEACAM1, KRT20, AQP8

Column: pcbi.1004224.s031.xlsx-3-Unnamed_1; pcbi.1004224.s031.xlsx-4-Unnamed_1; pcbi.1004224.s026.docx-0-Arc_2_Nodals
Genes (6): UGT1A1, CFC1, PCGF6, CLDN8, NODAL, CRIPTO

Column: pcbi.1004224.s031.xlsx-3-Unnamed_2
Genes (38): HACD3, NAMPT, LRIG1, TERT, CDH1, EPCAM, STMN1, AXIN2, METTL3, LGR5, USP16, CDCA7, AQP1, NOTCH1, PTPRO, ASCL2, ECT2, KIF12, EGFR, RNF43, DLL4, MYC, CFTR, FSCN1, CLDN7, BMI1, OLFM4, DNMT3A, GAPDH, HES1, FERMT1, SLC12A2, LEFTY1, DPP4, VEGFA, SEC62, CA2, RGMB

Column: pcbi.1004224.s031.xlsx-4-4_archetypes; pcbi.1004224.s026.docx-0-Arc_1_Enterocytes
Genes (6): KRT20, AQP8, MS4A12, SLC26A3, CD177, CEACAM1

Column: pcbi.1004224.s031.xlsx-4-Unnamed_2
Genes (41): DNMT3A, ASCL2, SEC62, LEFTY1, SLC12A2, CFTR, KIF12, EZH2, FSCN1, CDCA7, AGR2, NAMPT, AXIN2, FERMT1, EPCAM, UGT8, DPP4, PTPRO, RNF43, USP16, TERT, LGR5, METTL3, TSPAN6, RGMB, EGFR, GAPDH, CLDN7, STMN1, CDH1, HES1, UGT2B17, BMI1, HACD3, NOTCH1, OLFM4, DLL4, MYC, ECT2, LRIG1, AQP1

Column: pcbi.1004224.s031.xlsx-4-Unnamed_3
Genes (17): MLLT10, SLC12A2, DLL1, EPCAM, FSCN1, DLL4, SPDEF, CDH1, TFF3, MUC2, CLDN1, CDKN1A, TERT, TCF7L2, AGR2, SPINK4, USP16

Column: pcbi.1004224.s031.xlsx-5-5_archetypes
Genes (5): CD177, AQP8, MS4A12, CEACAM1, KRT20

Column: pcbi.1004224.s031.xlsx-5-Unnamed_1
Genes (7): CRIPTO, NODAL, NOTCH2, UGT1A1, PCGF6, CLDN8, CFC1

Column: pcbi.1004224.s031.xlsx-5-Unnamed_2
Genes (30): TSPAN6, EGFR, BMI1, AQP1, SLC12A2, AXIN2, ECT2, UGT2B17, NAMPT, RNF43, CDH1, KIF12, LRIG1, OLFM4, LEFTY1, FSCN1, DPP4, TERT, CDK6, HACD3, EZH2, EPCAM, GPSM2, MYC, AGR2, METTL3, FERMT1, SEC62, GAPDH, NOTCH1

Column: pcbi.1004224.s031.xlsx-5-Unnamed_3
Genes (25): CA2, LEFTY1, CLDN7, EPCAM, FERMT1, NAMPT, RNF43, GAPDH, AGR2, MET, NOTCH1, ACTB, UGT2B17, EGFR, TSPAN6, DPP4, AQP1, ANLN, METTL3, FSCN1, DNMT3A, SEC62, LRIG1, CDH1, AXIN2

Column: pcbi.1004224.s031.xlsx-5-Unnamed_4
Genes (7): AGR2, CDKN1A, TERT, PHLDA1, DLL1, SPINK4, SLC12A2

Column: pcbi.1004224.s031.xlsx-6-Unnamed_1
Genes (6): ASCL2, MS4A12, CA1, AQP8, KRT20, NODAL

Column: pcbi.1004224.s031.xlsx-6-Unnamed_2
Genes (6): SLC26A3, NOTCH2, CD177, PCGF6, UGT1A1, GUCA2B

Column: pcbi.1004224.s031.xlsx-6-Unnamed_3
Genes (40): NOTCH2, TFF3, HACD3, DLL4, AQP1, DPP4, PTPRO, HES1, NOTCH1, RGMB, ECT2, LEFTY1, TSPAN6, CDCA7, CFTR, DNMT3A, LRIG1, EPCAM, SEC62, EGFR, KIF12, METTL3, AXIN2, GPSM2, STMN1, AGR2, MLLT10, SLC12A2, FERMT1, CDH1, UGT8, TERT, UGT2B17, OLFM4, GAPDH, BMI1, CDK6, MYC, RNF43, LGR5

Column: pcbi.1004224.s031.xlsx-6-Unnamed_4
Genes (37): AGR2, ANLN, EZH2, NOTCH1, MET, EGFR, NAMPT, DPP4, MLLT10, EPCAM, HACD3, ACTB, CA2, AQP1, DLL4, AXIN2, CDK6, LEFTY1, FSCN1, GAPDH, UGT2B17, LRIG1, SEC62, TCF7L2, SPDEF, CXCL2, METTL3, CDH1, CFTR, KIF12, TSPAN6, SLC12A2, FERMT1, DNMT3A, HES1, RNF43, CLDN7

Column: pcbi.1004224.s031.xlsx-6-Unnamed_5
Genes (24): SPDEF, TCF7L2, FSCN1, SLC12A2, SPINK4, TERT, CDKN1A, TFF3, MLLT10, ACTB, GPSM2, DLL1, USP16, AGR2, FERMT1, MUC2, DLL4, BMI1, PHLDA1, AXIN2, CLDN1, CDH1, ECT2, EPCAM

Column: pcbi.1004224.s026.docx-0-Arc_3_Stem_cells
Caption: described in Methods: 1D Gene enrichment at archetypes (See full enriched genes list in **S2 Table**)  Intestinal cells tetrahedron archetypes are enriched with specific sets of genes.Results of a leave-1-out enrichment analysis, carried as described in Methods: 1D enrichment at archetypes, using 10 bins and demanding p-value < 0.001 using Wilcoxon rank-sum statistical test.(DOCX)  Click here for additional data file
Genes (36): KIF12, ASCL2, AGR2, NAMPT, ECT2, FSCN1, METTL3, NOTCH1, GAPDH, SLC12A2, AQP1, MYC, EGFR, RGMB, LRIG1, HACD3, PTPRO, LGR5, CLDN7, CDCA7, LEFTY1, FERMT1, UGT2B17, AXIN2, EPCAM, TSPAN6, OLFM4, CDH1, SEC62, RNF43, BMI1, DLL4, STMN1, UGT8, CFTR, HES1

Column: pcbi.1004224.s026.docx-0-Arc_4_Goblet_cells
Genes (15): MLLT10, TERT, CDH1, TFF3, DLL4, CDKN1A, USP16, SPDEF, MUC2, SPINK4, TCF7L2, SLC12A2, DLL1, AGR2, EPCAM

Column: pcbi.1004224.s029.docx-0-Archetype_3
Caption: See S1G Text. For the complete list of enriched genes in each archetype see **S5 Table**  Bone marrow cells leave-1-out enrichment reveals enriched genes at archetypes.Results of a leave-1-out enrichment analysis, carried on human bone marrow cells protein expression data, acquired by single-cell mass cytometry. Enrichment was computed as described in Methods: 1D enrichment at archetypes, using 10 bins and demanding p-value < 0.001 using Wilcoxon rank-sum statistical test.(DOCX)  Click here for additional data file
Genes (8): LCP2, PTPRC, CD34, CD19, THY1, STAT3, PTPN11, IL3RA

Column: pcbi.1004224.s028.docx-0-Arc1
Caption: (iii) reduction in global gene expression. For a complete list of enriched genes see **S4 Table**  Intestinal progenitor cells archetypes are enriched with specific sets of genes.Results of a leave-1-out enrichment analysis, carried on intestinal progenitor cells tetrahedron as described in Methods: 1D enrichment at archetypes, using 5 bins and demanding p-value < 0.001 using Wilcoxon rank-sum statistical test.(DOCX)  Click here for additional data file
Genes (15): ASCL2, PTPRO, METTL3, AXIN2, TERT, AQP1, SLC12A2, CDCA7, LEFTY1, CDK6, FERMT1, RNF43, TFF3, LGR5, RGMB

Column: pcbi.1004224.s028.docx-0-Arc2
Genes (8): CD177, CA2, UGT2B17, SPDEF, CA1, CFTR, DPP4, SLC26A3

Column: pcbi.1004224.s028.docx-0-Arc3
Genes (8): ACTB, CDH1, USP16, PHLDA1, CLDN1, TCF7L2, CDKN1A, KRT20
